Gene lists read by software from the paper's tables and supplementary files (Rummagene). Names were converted to human gene symbols, whatever the organism studied; row order is not kept.

Genes (41): MAPKAPK3, MARK1, DGKE, PDK2, PRKAA2, CDC42BPG, AK2, ALPK2, TNK1, ACVR1B, RIPK2, FGFR3, AURKB, ULK2, PHKA1, GSK3A, CAMK1D, GRK3, FER, PGK2, SPHK2, BRD4, MPP3, MAPKAPK5, DCLK1, PDIK1L, CDKL3, PRKCE, PIK3CB, BTK, PHKG2, CRKL, STK40, LMTK2, IRAK3, ARAF, LRRK1, DMPK, CLK2, RIPK4, STC1
Column: 12864_2014_Article_6952.nxml--Low_mitotic_index
Caption: the cell cycle and mitosis, but with a low redundancy of identified kinase genes [9–**1**]  Lists of protein kinases whose inhibition leads to low and high Mitotic IndexSymbolAKT3ALS2CR2BUB1CAMK1CDC2L1CDC7CDKL4CHKBCITDAKDDR2DGKBEIF2AK2ETNK2FGFR1FGFR4GRK1GRK5HIPK2IGF1RIHPK3LATS2MAP3K14MAP3K6MAPK6NAGKNEK10PDZD2PGK1PIM3PKMYT1PLK1PLK2PMVKPRKAR2BPRKCB1PRKD3PRKDCPRPS1L1PSKH1PXKSNRKSRMSSTK17BSTK36TNIKTPK1TRPM7VRK3WNK3

Genes (50): PRKDC, NAGK, AKT3, PRKD3, STK36, EIF2AK2, CIT, CHKB, SRMS, WNK3, GRK1, PLK1, TRPM7, TPK1, PIM3, STRADB, PLK2, ETNK2, FGFR1, VRK3, TNIK, PGK1, CAMK1, BUB1, MAP3K14, CDK11B, PXK, DDR2, CDC7, PKMYT1, SNRK, PRKAR2B, HIPK2, LATS2, IP6K3, PRKCB, MAPK6, CDKL4, TKFC, DGKB, IGF1R, PRPS1L1, PMVK, GRK5, FGFR4, MAP3K6, NEK10, PDZD2, PSKH1, STK17B
Column: 12864_2014_Article_6952.nxml--Unnamed_2

Paper: PMC4367906
